Gene lists read by software from the paper's tables and supplementary files (Rummagene). Names were converted to human gene symbols, whatever the organism studied; row order is not kept.

Genes (79): TAF1B PAX4 SWT1 FOXE1 RSPO3 RAD54B IRF6 LCMT1 MYCN DACH1 PIK3R1 MAPK10 CTNNA2 ZFP36L1 RPS26 GSC KRT18 IPMK SHKBP1 TTC28 LILRB2 GADD45G MAU2 FAABTP CREB5 NSD2 ANK3 SGCZ UMAD1 VAX1 MKNK2 FGF10 UGT3A2 GRHL3 PRKN ADTRP ARHGEF10 RBMS3 COBL VIRMA PTCH1 POMGNT2 GRM5 YAP1 TJP3 NTN1 NRG1 SULT2A1 SMC2 ALX1 THADA KLHL1 MAFB COL8A1 ATP8A2 NOG FGFR1 GOSR2 FOCAD SPATA31C2 LYZL1 SHROOM3 PAX9 MSX1 CYRIA PAX7 DOCK9 ARHGAP29 ARID3B IARS1 SPRY2 ABCA4 DLK1 NBEA ESRRG TANC2 DCAF4L2 ANO2 TP63
Column: mmc2.xlsx-Sheet1-MAPPED_GENE

Genes (80): ATP8A2 PTPN11 PAX7 YAP1 KCNA2 GNB1L THADA SGCZ SALL4 SYT14 TTC28 PAPPA NRG1 MAPK10 SFI1 SLC2A9 C5orf47 VAX1 TPM1 GRHL3 MAFA SWT1 FOCAD SHKBP1 UBL7 PTCH1 C17orf67 SCNN1B TRMO LMO2 PUDP DLC1 SCAPER SGCD RNF24 COL8A1 SLC25A21 CRTAC1 SHTN1 NAA25 VIRMA KLHDC4 DLG1 UGT3A2 MKNK2 PAX4 SEMA4D TP63 ARID3B IRF6 SLC15A1 PCM1 ANK3 OPALIN SHROOM3 MAU2 MYH9 CLK3 CREB5 NBEA IARS1 LYZL1 ZFP36L1 FGFR1 NR6A1 STK3 ESRRG MEAK7 SULT2A1 CUX2 ABCA4 NTN1 GRM5 PRKN ANO2 LRPAP1 TJP3 KLHL1 VPS13B TMCO4
Column: mmc2.xlsx-Sheet1-UPSTREAM_GENE_DISTANCE

Paper: PMC11193024
